Gene lists read by software from the paper's tables and supplementary files (Rummagene). Names were converted to human gene symbols, whatever the organism studied; row order is not kept.

Genes (7): BDNF, IRF2, MT-ND2, MT-ND3, MUSK, NGF, PER2
Column: v1.xml-Table_2-Gene

Paper: PMC3401563
